Source: Rummagene, which extracts columns of genes from supplementary tables. Genes are given as human symbols even where the study used another organism, and not in the table's order.

Genes (2310): EPB41L5, DHRS2, NUDT5, TMEM109, GYS1, PSMD14, NOC4L, RPS10, YWHAH, POGLUT3, SLC25A11, GBF1, COPS6, COMTD1, NUP37, HSP90AA1, RRP9, BAG3, MAP2, RBKS, GNL3, TNFAIP2, CD59, ISCA1, TBCD, SLC25A5, ARMC5, HEATR3, PROCR, TIMM8A, ATAD5, MT-CO2, LAMB2, IGF2BP2, DUT, PPP1R9A, TUBG1, BLVRB, SCOC, NUDCD3, SRP54, STIM1, BZW1, UQCR10, MGA, PTMA, RBMX, LRRC47, TTC38, RBMXL1, INTS11, DDT, PDIA5, A1CF, AHCYL2, FLOT2, SNX3, VPS35, LDHD, CREG1, AHSA1, LUC7L2, CNBP, H3C15, TPMT, MAPK1IP1L, RBM12B, RAB7A, HACL2, HNRNPUL2, SUCLG1, MOCS1, NHP2, GFM1, AFDN, PSMC5, EIF3I, HINT2, BMS1, IARS1, AHCYL1, FUBP1, MAT2A, PFDN2, PARP9, UBE2V2, NDUFAB1, CDC5L, C17orf75, PTGES2, PDLIM5, DBT, ACTL6A, EIF4A1, MTMR4, DECR2, HNRNPR, PYGL, CD70, PNPLA8, GLB1, HTRA1, LPCAT1, LSS, PRPF8, SRSF4, COXFA4, LYPLA2, ILF3, TMEM11, NUP98, PRPF19, ADA, SEPHS1, ADPRS, G6PD, ASCC3, EIF3E, DHX29, LGALS3BP, LRRC20, MRPL41, ACOT2, NUP85, NCBP1, BDH2, PPP2R5C, CALD1, RCC1, MRPL20, YWHAG, PSMD1, LARP7, COMMD2, PRKCSH, ECPAS, RPS11, CTSB, FAF2, FLNA, MAVS, ACADVL, EIF4A3, PHKB, MYO1D, USP10, RTN4, KRT19, ARF1, MRPL16, PNPT1, L3HYPDH, GLRX3, RPS20, EIF2B1, UBQLN1, MRPL53, BTF3, MAP2K2, WASHC3, MED12L, AP2B1, OSBPL9, PLEC, EXOC2, MYH14, UQCRC2, GCLM, LAMTOR3, MFN2, SDF4, AIMP1, PSMD7, RPL17, NCLN, DKC1, ALDH5A1, FMO3, CLU, PPA2, FAH, PSMD5, CDC42, RBM3, GLTP, GMPPB, CAV2, RPS25, HSP90AB1, APOB, GRPEL1, RPL35A, SEC23B, SARNP, ARPC5L, ITGA1, IPO5, UMPS, CTNND1, CYP2C9, DENND10, OSBPL1A, UGT2B4, ARSL, EPN1, IDH3B, CTSA, RAB8B, RANBP2, API5, ATP5ME, GLG1, PRDX6, PES1, RAB10, PYM1, PSMD13, TIMM50, ITGB1, PRKAR2A, MINPP1, OGA, YWHAE, RFTN1, APEX1, MAN2C1, PDHX, DYNC1LI1, EIF4A2, ARPC3, RAB20, ANXA6, DHRS4, VPS26B, RDH11, RAD21, SNRPN, ARL6IP5, TIMM9, OSTC, HSPB1, SUB1, SMCHD1, NRBP1, DYNLL1, RPN1, BCKDHA, SUN2, NMNAT1, PCCB, MYO6, SCCPDH, PLAA, ETF1, STXBP5L, SLC39A14, PDIA4, COPG2, STAU1, FASTKD4, H2AC18, PURB, PARVA, ARHGEF40, AP1G1, NHLRC2, HSDL2, TXNRD1, DYM, SNRPD1, ATP5MK, FDX1, LIMS1, NUBPL, HACD3, HSD17B4, KPNA2, DAD1, GOLGA2, NPEPPS, GIGYF2, SNX4, NDUFA5, DIAPH1, BYSL, H3C1, SUCLG2, RAC1, PKLR, DNAAF5, LIMCH1, RPL18A, GGH, RPS9, TXNDC12, ACSM2A, ASL, ERLIN2, FKBP2, SPCS2, ARPC2, PPME1, CSNK1A1, NDUFA8, HEBP2, MSN, SERPING1, MCM7, ACAA2, TCP1, PDCD11, KRT8, POLDIP2, CAD, SLC27A2, PDXDC1, DNPEP, AUP1, TM9SF2, SDHB, HNRNPA2B1, ESD, DDI2, ADSL, UPF2, MT-ATP6, DERA, AK2, HSPA1B, C3, SPR, PML, S100A11, XRCC1, SULT1A1, SEPHS2, FASTKD5, CLTA, CNP, HEXA, TNPO2, SEPTIN7, HSPA1A, KDELR2, PRDX3, LACTB2, NUTF2, FXR2, RPL27A, TALDO1, RPRD1B, MRPS33, TYMP, TBL2, ALDH18A1, SMARCA5, IDI1, GNAI2, PRKACA, RAB5C, ANXA1, NSDHL, OSBPL11, DUSP9, SEC13, DLD, PRNP, ATP5F1A, DNAJB4, GNAQ, AIMP2, HIGD1A, RPS6, TF, RBM14, PTPN11, RRP12, RPL31, CLIP1, VDAC2, KIAA2013, SNX1, THBS1, EIF2S1, HPD, TRIM4, CISD2, PRKAG1, ABCF1, TJP1, EPS15L1, ACADL, PPIB, FTSJ3, RPL15, TIMM13, PGLS, HNRNPU, ABHD14B, ATP1B1, CSE1L, RPS12, CDC37, WARS1, COLGALT1, PXMP2, IFT20, SERPINH1, ABCC3, BCCIP, H3-3A, H1-10, CYP4F22, TAGLN2, HSD17B12, PSMC6, HNRNPL, RTCA, SMARCE1, ETFB, CCDC6, ABCB1, EPHX2, GNAO1, GLDC, PPP1CA, CDK11B, IMMT, NAPA, GNG12, TMT1A, PDP1, UQCR11, SNRNP200, CTSZ, MYBBP1A, CANX, ARMC8, DDX19A, EIF4H, LMAN2, PLOD2, DMGDH, NDUFB1, CASP8AP2, PRDX2, MPDU1, MPST, MCM5, MYH13, PAFAH1B1, GSDME, YARS1, ACSL3, PEG10, OSBP, LIG3, NDUFA9, GATM, PSMF1, TXNDC17, SERBP1, HAO1, ACSL4, STIP1, KGD4, CXCL13, CNOT10, SEC11A, AP1S1, PGK1, UGT1A9, EIF2B5, PCYT2, CPNE1, XPO1, PTBP3, EIF5A, MAP4, NANS, TK2, UBE2L3, LIPA, GNAS, LETM1, MRPL46, EEF2, PRDX4, GSTO1, RBBP7, MPHOSPH10, BDH1, P4HB, MRPL21, SCPEP1, MCTS1, FECH, NTPCR, TLN2, RAB11B, EZR, ACTR3, CBX3, CSNK2A3, MRPL14, DEK, RBM25, NXF1, HADHA, CEBPZ, RBM19, INF2, GLYCTK, EML2, ELOC, KANK2, MRPL47, EXOSC7, SYNE1, PACSIN2, AFG3L2, ALCAM, SGTA, TAF15, VCL, MT-ATP8, PMPCB, RPS3A, MTTP, ADK, STAT1, FAM162A, ALG2, GPT, PCK2, SRP72, PLS3, ITIH2, PTPA, MON2, TMSB10, RPS27L, HNRNPF, PAICS, FUS, TKT, F5, MRPS14, HNRNPA0, PSMC4, SRSF3, RETREG3, IARS2, OSBPL8, CSNK2A1, GNA13, ACO2, POMP, CPNE3, NONO, TMEM214, CNDP2, PPP1R7, RPL4, RPS28, SFXN1, FKBP4, C8orf82, HMGN1, EIF3D, TMT1B, PDAP1, APEH, PSMB2, NUP93, H4C1, NHERF2, ALDH3A1, NIPSNAP2, PNN, PSME1, ZNF207, GSPT1, HP1BP3, RPL38, LAP3, VKORC1L1, MRPS9, AK1, ALDH1A1, GTF2I, VPS4A, MICOS10-NBL1, YKT6, PPA1, SHMT2, DPP7, PSMA5, CUTA, CSNK2B, CDK11A, CARHSP1, MRPL10, SOD2, ABCA13, HNRNPDL, POFUT1, PGD, MRPL19, KARS1, MCM6, BLVRA, IVD, ADH4, CNOT12, SUSD2, RPS4X, TMEM263, VTA1, MAL2, NDUFA12, SKIC8, ZW10, PTGFRN, BCAS2, XPO5, IQGAP1, B2M, RPS15A, DDX56, TNPO3, APPL2, MYO7B, SLC25A20, PLXNB2, RPL35, HDAC6, PFKL, EXOC4, MYH10, RAB5B, COX6B1, RPL10, CYFIP1, SPRYD4, LDAH, DFFA, POLR2B, IWS1, ATP6V0D1, EHD1, ANKZF1, MTPN, DOCK5, PABPC4, EIF6, SORD, ALAD, FGA, ANPEP, NUCKS1, GAMT, AGFG2, UBE2N, KHDRBS1, ELAVL1, CSTF1, ATP5PO, ITGA2, ORM2, SERPINE1, CTH, CYP4F3, MDC1, DDX42, SYNCRIP, GLUD1, MCM2, LMNB2, SON, NDUFS8, DDX23, ATP5F1C, ACAT2, CMBL, DDX6, DDB1, SERPINA1, GORASP2, PBLD, RCN2, HMBS, DNMBP, STEAP3, UBA1, PPP2R2A, CSTF3, SF3B4, ALDH3A2, NDUFAF4, CD47, TMEM33, MAT1A, DRG1, NFS1, GCKR, LNPEP, TWF2, TUBB4B, FAM114A1, LACTB, PRKAB1, PTRH2, SLC25A13, LRPPRC, TMPO, AMACR, ATAD3A, MTAP, TMEM120A, CTBP1, NLN, STUB1, CUL2, RELCH, NUDT21, PRPSAP2, ANXA5, EHD2, GRSF1, TXNDC9, DPY30, ACSM3, ASPH, HP, NADK2, HSPA12A, DYNC1I2, SULT2A1, GALK1, VDAC1, GLO1, UQCRH, RMDN2, THUMPD1, HMGB1, NDUFA13, HSD17B11, LSM2, ACADM, NDUFV1, SUMO1, U2AF1, FXR1, S100A13, ETFDH, VAV2, NLRX1, SRSF11, TRIM32, PWWP2B, MAP2K1, CAT, ARFGAP2, NUP50, CCNY, PURA, TPM4, TMX2, NAMPT, RPL32, SDCBP, PFDN6, ACSS2, RPS14, PFN1, BCKDHB, INTS3, DIAPH2, PRDX5, HNRNPA1, CACYBP, PIR, VPS53, LPIN1, NDUFS6, AP1B1, NACA, FTL, IDH3A, PHB2, GYG1, AKR7A3, NDUFA2, LAMP2, PSMA1, RPL23, SF3A2, OLA1, RANGAP1, SLC25A3, SRI, AP3D1, MINK1, MTDH, UGGT1, LHPP, UBL5, EPS8L2, CASP6, MCCC2, MFF, CDC42BPB, DPP3, RPL34, PRODH, HDAC2, RRM2B, SRSF9, EMC2, SRM, NUDT16, HPGD, SELENBP1, PLSCR4, DHX9, SF3B1, HSBP1, SEC23A, AOX1, GALK2, GNE, NMT1, ITGB5, CKAP4, ESYT1, NNMT, HEATR1, ABCD3, NFIC, TMED4, DCTN2, C4B, DDX54, MVP, MRPL44, MOB1B, CTNNA1, STT3A, DCTN1, SEC11C, PCNA, UNC45A, AP2S1, XRCC5, CTSH, MT2A, SEPTIN10, DYNLRB1, PLOD3, SMU1, RBBP4, RPL18, STOML2, PYGB, SAMM50, IGF2R, GNPNAT1, FTH1, GMPR2, PSMD9, THRAP3, U2AF2, TPT1, SSR4, NDUFS7, DIABLO, THEM6, RPL36, SSB, APC, SQSTM1, SORBS1, PAPSS1, HBB, C6orf136, PLIN2, PGRMC1, RPL39, HYOU1, UGT1A1, AGL, USO1, PDCD5, SEC22B, ASAH1, COX6C, PRPF40A, ACSF2, TFG, CPOX, SPCS3, MYLK, RAN, SLC25A22, UBR4, AHSG, ECI1, ITGAV, SEC24D, NPLOC4, PSMB5, CDIPT, BUB3, ABCF2, ALDH1L1, DSTN, NDUFB9, PAPSS2, TMED5, ALDH2, TIMM8B, STXBP3, ATIC, OGDHL, ATXN10, DSG2, MRPS22, CCT6A, ATP6V1A, CMAS, DNAJA1, EIF4G1, METAP2, SLC25A1, PICALM, DCPH1, GSTA1, DGLUCY, COX6A1, RRAS, CTTN, NDUFA6, YWHAZ, PSMD6, RPS16, COMT, MT-CO1, AGT, NEU1, STK24, MANF, ATP5F1E, ANKMY1, HDDC3, ELFN1, VAMP3, IFIT5, NDUFV2, XPNPEP3, ERO1A, ACTN4, HNMT, SNRPE, UBXN4, G3BP2, NIT2, UGT1A6, SP100, GNAI1, HNRNPD, MYCBP2, HNRNPAB, RPL7L1, CYB5A, ENOPH1, SAA1, COX7C, FKBP3, ATP2B4, NIBAN2, ENY2, L2HGDH, RALA, HMOX1, NOP2, ADH5, GMPS, MRPS2, TET3, ANKFY1, SH3BGRL3, CYP27A1, CCM2, SRRT, TMEM205, PTGR2, HECTD1, ATL2, PHB1, NARS1, PAFAH1B2, C1QBP, LAS1L, CPS1, MBNL1, SNX6, ZMPSTE24, TXN, MRPL39, RPL9, PPID, FUBP3, NOLC1, RPP25L, PTBP1, DNAJC3, GAR1, USP14, SBDS, AAAS, FKBP11, PSMC1, USP7, PTGR1, TUBB8, ACLY, ILKAP, GRN, CKMT1A, SPTAN1, PTGES3, LMNB1, GLRX, HNRNPK, FGB, ATP5F1B, NDUFS5, HCFC1, CSNK2A2, UQCRC1, EFTUD2, SAFB, RPN2, ALDOB, EEF1G, RPL8, AKR1A1, PSPC1, DDX5, H3-3B, H2AZ1, EEF1A2, MT1X, AUH, BCLAF1, SERPINB1, MICOS13, KIF5B, SOD1, NUP155, USP39, ANXA2, PSMD3, CYCS, UQCRB, TACO1, RPS23, CTNNB1, EIF3B, VTN, PPIC, PSMD12, ILK, EWSR1, CCT4, SRSF1, PIAS4, EIF3L, TOMM22, TOMM70, LSM1, FARSA, PNP, CDH2, ENPP4, CALM3, RBM4, P3H1, SURF4, ATP5PB, UPF1, TDRD5, AK3, HSD11B1, GLS, SEPTIN11, IDUA, TMX1, HSPA5, EIF5B, BANF1, SERPINB6, F11R, SPG7, ERGIC1, HDHD3, TTC34, UBTF, GSTA5, RHOA, TLN1, SF3B3, CYP4F11, IMPA1, AKR1C3, PGK2, KRT1, SEH1L, RAVER1, TRA2B, NQO2, LOC102724594, EEF1B2, SPCS1, ENO1, BTN3A3, UTP4, RIDA, EIF3G, HEXB, TOMM40, LRRC59, SFPQ, CPD, MAOB, DSP, RPS29, RCN1, G3BP1, CLIC4, SLC33A1, TCAF1, TMEM167A, SNRPA, NOL11, PRPF4, TXN2, CAP1, EIF5, FUCA1, CCT2, DHX36, SDSL, SORT1, USP9X, CARS1, KPNB1, RPL14, HARS1, CYP51A1, HNRNPM, RPL27, RMDN3, CCAR1, PCMT1, MCM3, SAR1B, DHX38, RIC8A, PUF60, SYMPK, ECHDC1, ACIN1, PA2G4, SMPD1, SRRM1, MOGS, MOB1A, ARL3, CNN3, EHHADH, RPS3, SIRT3, MSH2, FKBP1A, HSPE1, NOP58, PSMB8, ANO6, SKIC3, CAPN2, OSTF1, NDRG1, THOC6, NUDCD1, RPS24, RETSAT, ACAD9, CD44, EIF2A, KYAT3, MIX23, CPT1A, NT5C2, UBE4A, FN1, MAPRE1, STBD1, ANXA7, AGFG1, TXLNA, SRPRB, SHC1, IFI16, APPL1, MEMO1, ALDH6A1, CLN3, CAB39L, MDH2, TST, TOLLIP, PPOX, TPP2, IPO7, GXYLT1, GANAB, MRPL48, EXOG, MMAA, RECQL, ACAA1, TES, LONP2, RPLP2, VDAC3, SRP14, GFUS, CSPG5, MT-ND4, PSMD10, PKM, LTA4H, NHERF1, TUFM, XRN2, MRPS23, TMED1, ACADSB, TRMT10C, RANBP1, MT1E, ACO1, STAG2, BSG, MRPS18B, TEX10, HTRA2, HNRNPA3, COQ6, PAXX, TPD52L2, CKAP5, CSNK1A1L, ABHD10, AP2M1, SUMF2, MDH1, SEC31A, RPS19, ERH, INPP1, CAV1, AIFM1, HUWE1, OSGEPL1, PSMD11, ELOVL1, ETFA, NAXE, FDPS, UROD, ADAR, ADI1, CNN2, INTS4, SQLE, FAHD2A, RPE, SLC25A4, MPV17, CLUH, COPS7A, ZC3HAV1, CPPED1, SAR1A, DAGLB, NUCLEOLIN, CTSC, DHX15, SND1, DDX27, PSMD8, SGSH, APOM, DCXR, SLC1A5, SRPRA, DDX1, CRAT, HINT1, STT3B, CALU, SNRPC, KTN1, PCBD1, UCHL5, CPT2, KCTD21, PIP4K2A, PSMB7, PPP1CB, YWHAB, PDIA6, IPO11, ACTL8, DNAJB1, DNAJA2, PIPOX, HSPA13, PSME2, IMPDH2, CETN2, STOM, CAPZA2, RPL17-C18orf32, SMC1A, SPTBN1, HDHD5, ALDOC, VPS45, PELP1, SLC4A1AP, GALE, MRPL18, RPL13A, PITRM1, ILF2, ACSS3, PPP1R12A, ADHFE1, PDIA3, VPS4B, SYNJ2BP-COX16, CFL2, DYNLL2, TPI1, CPSF6, EIF4E, PRMT5, AGXT, POLR2A, POLR2L, PRKACB, B4GALT1, MFN1, GPR108, CAMK1, RALGAPB, HYCC1, NEDD8, NUCB1, GART, COX4I1, ATP5F1D, MRPL49, HGH1, SEC24C, LDHAL6B, WASHC4, MRPL38, PLIN3, NOL3, RDH14, GPD1, ARF6, SCAMP2, ANXA11, MYL12A, HPRT1, ARL8B, RRBP1, RPLP1, BROX, TUBA4A, LAMB1, PPP4R1, GNAI3, NGDN, MCEE, BCAP29, GCN1, CLINT1, HADHB, SF3A1, ARF4, ITGA6, GCSH, CRK, ERBIN, HSP90B1, DLST, CAPN1, HPS5, OXSR1, HACD2, BOLA2, DDX17, DNAJC13, ASS1, THOC2, SLC25A24, TTC1, GSTT1, NAXD, PLD3, HMGCS2, PNPO, SLC27A4, POP4, CALR, MTX1, NASP, MYO1B, NT5DC1, SEPTIN9, SUPV3L1, DDX46, RDH13, SNRNP70, MPC2, ZC3H15, NENF, UGT2A3, EZHIP, PSMA7, ATF1, ABHD5, RPS5, PAK2, LARS1, PSMA2, TXNDC5, RPL13, TSNAX, ENPP1, PSMD2, VCP, CSDE1, VAPA, CBS, GALM, RPA3, DDAH1, NRP1, NPTN, DHCR24, SNTB2, PPCS, ISG15, RPL26, PCCA, MYH9, TMED10, SUMO2, SQOR, EIF2B3, HSPA9, DLAT, SLC2A1, DYNLT1, REEP5, ELAC2, HMGN4, CREB1, BAAT, FGG, PDCD6, APRT, SGF29, PABPN1, LANCL1, MRPL15, COPG1, PGRMC2, PLPBP, TOR1AIP2, RPS7, CRYL1, VIRMA, TUBA1C, RAD50, COASY, GOT1, TPP1, TRNT1, HGD, GBA3, MICOS10, RPS26, PUDP, PSAT1, NDUFA10, FARSB, AGMAT, CAVIN1, PFN2, PGAM5, IFI30, RTN3, SRP68, TUBB, RPL21, HNRNPC, COPS4, MTCH2, IDH1, DAG1, GOLPH3, FLNB, ACOX1, CALM1, TRIM28, NNT, NOP56, SRP9, HSPB8, TBCA, UBA6, IAH1, PEBP1, ALYREF, PMVK, MCCC1, SEC24B, MKKS, PEA15, INS, TUBA4B, CAST, MRTFB, NDUFS3, QKI, UBAP2L, CCAR2, FH, PC, APOC3, BAX, PGM2, ATP1B3, DNPH1, MFGE8, POR, CD151, SNRPA1, ARPC4-TTLL3, ATXN2L, PDCD6IP, AHNAK, SCFD1, ALDH9A1, CAPNS1, AGA, MAN2B1, SAE1, IDH3G, VASN, MYG1, WDR81, HNRNPH3, SLC26A4, CAMK2G, PRKRA, PPIG, TIAL1, LMAN1, RPS8, PREP, NT5E, SLIRP, VPS29, RPL7, RTCB, DDX47, UBA3, HSD17B10, PLIN4, EML6, DDX21, GCHFR, SNRPD3, NAPRT, MRPS5, TCEA1, F2, LRRC57, GPHN, HNRNPH1, SLC44A1, RPA2, ALB, TRIM27, ATP1A1, THOC5, HDLBP, PSME3, RUVBL2, SDF2, TSLIG3B, FAM120A, INTS14, RAD21L1, HOXB4, AIP, HNRNPH2, RPL30, EPN2, RPL24, FIG4, CHDH, RAB18, LMNA, RPSA, EIF3H, GFPT1, UFC1, DDX18, HMGCL, H6PD, GAK, DYNC1H1, HSPD1, YARS2, FERMT2, ATP6V1H, CAND1, DNAJA3, GLYAT, EIF4G2, PSMB9, XRCC6, PRDX1, NUP133, GDI2, XPNPEP1, GOPC, SSR1, LARP4, SPAG9, UCHL3, WDR43, ACTR1A, WDR1, USP5, PSMG1, UTRN, ITPA, PPP2R1A, CPQ, SEC16A, EIF2AK2, PCID2, RNH1, CPSF7, LSM5, CLPX, SET, MARCHF5, TIMM44, RPL11, HDGF, LUC7L3, NDUFA7, MRPS31, HIBADH, TARS1, RAB1A, NOC3L, PSMB3, HSD17B8, NEK9, CRYZ, CSTB, HGS, EIF3J, ABHD11, PDZK1, DARS1, MIF, TCERG1, MYOF, POLR1A, GGT5, GBE1, COPS2, TMCO1, PPP1R10, UBE2M, WDR82, COL4A1, RBM39, UBE2K, PSIP1, GSTK1, RPL7A, ABAT, BAG6, IDH2, COQ8A, KRT18, EPDR1, CAVIN3, TMEM43, ANP32A, SUPT16H, AKR1C2, REXO2, RPL23A, RAB13, NCSTN, NME1, ERLIN1, DAZAP1, ALDOA, CREM, SSRP1, SLC3A2, CLYBL, JUP, LAMP1, EIF3A, HAGH, CLPTM1, DRAP1, SNRPD2, ARHGDIA, PECR, AP2A1, KPNA3, UFM1, STRAP, GOT2, SMARCC2, DNAJC11, BZW2, ATP2A2, GLUL, HMGN2, TMED7-TICAM2, ACSL5, PGM1, COX5B, USP47, AP3B1, RPL28, YIPF5, CMPK1, CES2, MAOA, UBE2D3, NDUFB4, GTPBP4, CSRP1, ACOT13, SLK, NAP1L1, IPO9, VAPB, PEF1, FBXO2, ATP6V1C1, PSMD4, MMUT, HOGA1, TMED2, CORO1C, WDR11, PDPR, SHMT1, CZIB, QNG1, NCAPD2, CORO1B, S100A10, ACOT9, LSM8, SDHA, MAIP1, EIF2B4, CD109, HEBP1, ERAP2, RTN1, PGM3, DHRS7, FASN, EIF1AX, EEA1, CAVIN2, SRRM2, BAG2, SNU13, ERP29, NOL6, RPL29, MRPS35, RPS18, MED1, SYPL1, ARCN1, WASF2, RO60, GCLC, ARPC4, NAPG, GCDH, MPRIP, SDR39U1, SNX2, BABAM2, CASQ2, CADM1, SLC25A6, DARS2, RBM15, CYB5R1, PRKAA1, ACAD10, RHOT1, TASOR2, EIF3M, DECR1, ST13, FARP1, RPL19, TGM2, RPL3, FTO, RPS2, RP2, COPS5, MTREX, EIF2S3, CYP2E1, PSMB6, CLMN, KHSRP, CAPZA1, TAX1BP3, PDXK, AZGP1, IQGAP2, CUL1, CTNNBL1, RPL6, CCT5, RPL5, OPLAH, CYC1, EPS15, AQR, ABCC1, QDPR, NUP214, ECHDC3, PRKDC, ACAD11, GBA1, TRAP1, NXN, DDOST, ABCE1, TIPRL, LRWD1, POLR1C, KRAS, GSTA2, IK, SRSF2, REEP6, AGK, MRPS28, HFM1, DNM2, GAPDH, LAMTOR5, VKORC1, TPR, ME3, DLG1, MGLL, CTPS1, TRAPPC4, SKP1, TMEM126A, PPIA, ACP2, GRHPR, UTP14A, RRAS2, COPB1, PPT1, FLII, MARS2, RPS21, MRPS7, LSM4, EDF1, ATP5PD, LRP1, NBAS, CD2AP, POLR2E, GMPPA, RALY, VBP1, PDHA2, GALNT2, CDS2, CES1, NDUFB10, PSMA3, PSMA6, RBM42, FDXR, HIBCH, NIF3L1, TMED9, DDX24, OTUB1, ATP6V1B2, CDC73, ELOB, MOCOS, UQCRQ, COPE, TMX4, POTEI, HKDC1, PRCP, DPP4, SNRPG, SCRIB, SART3, ANXA4, FLOT1, LYRM7, SYNJ2BP, ISOC2, NOC2L, VCPIP1, ESYT2, MYDGF, PDE12, ARPC5, IPO4, EIF1, ICAM1, LASP1, STX17, ADH7, SHTN1, LNPK, CAPRIN1, KCTD1, CHCHD3, ITGA3, FAU, SFN, UFL1, RPL37A, RPS13, NUCB2, EIF3CL, COPB2, ECH1, COPZ1, GRB2, PTER, RSU1, KPNA4, NSF, RAD23B, PARP1, DHODH, ALDH4A1, CLTC, ENDOG, PTCD3, CSK, ABHD12, ATP5MG, AK4, SUCLA2, GDI1, RDH5, NAP1L4, GALT, GM2A, NUP160, CYP4F2, PHF5A, GSS, HMGCS1, ARHGAP1, RSL1D1, RPL12, PDLIM1, DPM1, CPSF1, CYB5R3, MGST3, LAMTOR2, NDUFS4, NUP107, MTA2, GSR, PLBD2, PALLD, ORM1, WDR18, MTARC2, TFRC, GLYR1, NUP54, FAM3C, MRPS16, RACK1, ATP5IF1, RDX, MADD, MESD, CRYAB, PEPD, ACAT1, BRIX1, CRYM, LYN, CDV3, LAMTOR1, H2AC21, AHNAK2, FBXO22, CUL5, SNRPB, GOLT1B, PSMC3, TIMCC, NUDT2, CTSL, LDHA, CLIC1, EEF1A1, EXOSC9, DBI, COX5A, DNM1L, SCP2, EIF3F, EGFR, GAA, SRXN1, GPI, STAT3, SDHC, COX7A2, MRE11, PABPC1, PI4KA, PCYOX1, GLRX5, RPF2, RUVBL1, PDCD10, H2AZ2, PIGS, STX12, CENPV, DHTKD1, MATR3, NUP88, SIAE, LAMA5, CLPTM1L, HDHD2, EMC1, CYP3A4, CHERP, AKR1B10, NIT1, DHCR7, ACSM2B, PHGDH, SF1, RPP40, ISOC1, PSMB4, EPRS1, NAGK, ABCF3, AASS, RFC2, UGDH, PARK7, AKR7A2, BCAP31, NUP205, C11orf98, HLA-A, MRPS34, RAP1B, SORBS2, LMF2, TRIM25, CA2, PSMC2, SRA1, COL4A5, MRI1, PRXL2A, PSMB1, RAB14, DTYMK, PAFAH1B3, MLYCD, NPM1, RARS1, SEC61A1, SRSF7, PSMA4, CBR4, SACM1L, HSPA4, TMED7, EIF3C, CALM2, EBP, SNAPIN, RNPEP, HTATIP2, CS, HPCAL1, HBA1, FABP1, TOM1, TKFC, SF3A3, MACROH2A1, RANBP3, PDS5A, GNB2, TM9SF4, FAHD1, GET3, RPL22, FIS1, OCIAD2, FKBP5, AARS1, ARMC10, TMOD3, PMPCA, RAD23A, DPYSL2, PDHB, LPGAT1, PSMB10, RPA1, KLC4, YWHAQ, NUDT9, UFD1, SEC24A, PPP2R5D, APMAP, TBCB, PTP4A2, OPA1, EPPK1, ATP5PF, NRAS, TAPBP, ADRM1, MAPK1, AP2A2, ABLIM1, FUCA2, NDUFC2, DTX3L, RPS27, HMGN5, GNB1, LYPLA1, NAGA, NUDC, AGRN, VPS13A, POP1, TOMM5, ALDH1B1, ABLIM3, BCAT2, SLC29A1, TSFM, CNOT9, TRA2A, CLTB, NCKAP1, PGAM1, PRPS2, ERP44, TCOF1, CDK9, LGALS1, HACL1, FLAD1, MME, CMC1, CCT8, AHCY, CCT7, CCT3, GSN, WDR36, GUSB, PPIF, VAT1, EPHX1, TSKU, GPD2, CIRBP, DDRGK1, APOE, TP53I3, RHOC, ATL3, ARSA, RPLP0, TXNL1, CBR1, TMEM245, LRPAP1, ECI2, MVK, BTF3L4, WASHC5, NAT10, AFG2A, ETHE1, PSAP, FBL, TNPO1, ABRACL, CDK5RAP3, ACTR2, PDHA1, BRCC3, ATP6V1G1, RTRAF, SCARB2, ME2, PLS1, SCAF8, ACSL1, ASNS, RHEB, ECHS1, PRKAR1A, MLXIPL, DNAJC8, MMS19, GPC1, RPL10A, TECR, SNRPF, STARD10, EIF2S2, SLC67A1, PCBP1, PSMG3, NELFB, KHK, CDK5, NDUFS1, GFM2, GAPDHS, NIPSNAP1, AGXT2, ADH6, CRKL, TMSB4X, MAT2B, DAP3, CISD1, HSPH1, GNS, C19orf25, ADH1B
Column: Table1.xlsx-SuppTab_S1-corresponding_Gene_symbol
Caption: Click here for additional data file

Paper: PMC8634102
